Paper: PMC9013902
Gene lists read by software from the paper's tables and supplementary files (Rummagene). Names were converted to human gene symbols, whatever the organism studied; row order is not kept.

Column: fneur-13-886567.nxml--Unnamed_0
Caption: have different ages of onset, clinical symptoms, and rate of disease progression (2, 3) (**Table 1**)  Summary of glial changes in mouse models of neuronal ceroids lipofuscinosesCLN1/PPT1CLN2/ TPP1CLN3CLN4/DNAJC5/CSPCLN5CLN6CLN7/MFSD8CLN8CTSDGRNATP13A2CTSFKCTD7TBCK
Genes (13): CLN6, PPT1, CTSF, MFSD8, CLN3, CLN8, CTSD, GRN, KCTD7, DNAJC5, ATP13A2, TPP1, CLN5
